Source: Rummagene, which extracts columns of genes from supplementary tables. Genes are given as human symbols even where the study used another organism, and not in the table's order.

Genes (6): CENPX, MAB21L3, ACKR2, UBA7, DIO2, DIO3
Column: fpubh-11-1147210.pdf-2-Identification

Paper: PMC10315462
